Paper: PMC6538718
Source: Rummagene, which extracts columns of genes from supplementary tables. Genes are given as human symbols even where the study used another organism, and not in the table's order.

Column: 41598_2019_Article_44379.nxml--Gene_name
Caption: of NETs composition in supernatants of SLE or LN patient-derived neutrophils (Supplement Table S2): **1**  List of the fifteen proteins what maximize the discrimination between SLE and LN NETs samplesVGLL3MAGOHBGLOD4MYCBP2WDR1ANXA1ENO1ESDNUTF2GSTO1DSG1SYTL3RAB11FIP1CADPS
Genes (14): MYCBP2 DSG1 WDR1 NUTF2 ANXA1 RAB11FIP1 ENO1 GLOD4 CADPS SYTL3 VGLL3 MAGOHB ESD GSTO1
